Source: Rummagene, which extracts columns of genes from supplementary tables. Genes are given as human symbols even where the study used another organism, and not in the table's order.

Genes (8): NFKBIZ, CYP2C18, SLC16A1, IGFBP1, LEAP2, THRSP, ELOVL6, AHR
Column: 41598_2021_Article_87054.nxml--Gene_symbol
Caption: selected DEGs: transporter genes SLC16A1, transcription factor genes (THRSP, IGFBP1, AHR), antibacterial peptide gene (LEAP**2**)  Expression patterns of the 11 mRNAs selected for qPCR validationFold changeLEAP2AHRELOVL6THRSPIGFBP1NFKBIZSLC16A1CYP2C18EAV-HP

Genes (60): HS1BP3, FEN1, HP1BP3, LDHA, ZP1, PAWR, CCNT1, AGRN, PEX5, PNPO, SLCO1B3, TCERG1L, AACS, VNN1, AKR1E2, HMGN4, PLA2G7, TCN2, AFMID, MAP1S, EPCAM, ARR3, EFL1, EMSY, AARS1, PPIA, PLIN2, FASN, SAFB, SMIM15, PHKA2, BET1, UGT2A1, HKDC1, MAPRE1, SMARCC1, CAST, DHDH, SCD, SERPINB6, SLCO1A2, ACADL, ACSL5, PAFAH2, KIAA1217, RRP1B, RAPH1, KIF26B, HEATR1, CYP4V2, MEMO1, DCTN6, OXCT1, TPRKB, PRPS2, MRPS28, HSD17B11, CCNK, PSPH, ADA
Column: 41598_2021_87054_MOESM3_ESM.xlsx-Table_S2-Unnamed_2
Caption: upregulated and 44 were downregulated. Detailed information of the DEPs is listed in Table **S2**  Supplementary Information 3

Genes (90): NRSN1, ABHD4, MYCL, HBM, KIF1A, PLXNA2, SACK1F, DMTN, GCNT4, SCD, FDFT1, IGFBP2, SGCG, AFMID, CDO1, CYP2C18, STK39, ANGPTL4, NFKBIA, CYP1A2, FST, ANK1, CYP1A1, CCK, POPDC1, EGR1, ABAT, CCL19, LECT2, ETNPPL, SMYD1, FLVCR2, AHR, FLNB, CYP3A4, PPP1R3C, HES4, PDHA1, GLRX, GGACT, PIM3, FABP3, GJB2, SLC4A10, BBS2, TENM2, ME1, FGF19, MMRN1, ADAMTS9, ADRA1D, CLDN2, TP53INP1, ALDH1A3, HBA1, IL1R2, DMTF1, DUSP5, TBC1D9, MUSK, USP2, MEPE, ADA, TRPA1, ATOH8, TINAG, CAST, ITPKB, SRGAP1, IRS4, G0S2, NFKBIZ, MRC2, TRIB1, PAQR7, PPP1R3B, CAMK2N1, FASN, ELOVL6, THRSP, RGS16, IP6K2, INHBE, AK4, TENT5B, IGFBP1, LEAP2, ANO1, IL33R, SERPINF1
Column: 41598_2021_87054_MOESM2_ESM.xlsx-Sheet1-Unnamed_1
Caption: upregulated and 75 were downregulated. The details of the DEGs are listed in Table **S1**  Supplementary Information 2

Paper: PMC8026973
